Source: Rummagene, which extracts columns of genes from supplementary tables. Genes are given as human symbols even where the study used another organism, and not in the table's order.

Genes (6): MX2, STAT1, MX1, BCR, WARS1, HSPB1
Column: zjw3297.nxml--Gene_name
Caption: the predicted focusing of the full length Stat1-α proteoform sequence (P42224, concordance of 0.9; **Table I**)  Concordance values for all proteoform sequences belonging to the STAT1, WARS, MX1 and HSPB1 protein groupsALLSTAT1WARSMX1MX2HSPB1

Paper: PMC5054351
